Gene lists read by software from the paper's tables and supplementary files (Rummagene). Names were converted to human gene symbols, whatever the organism studied; row order is not kept.

Genes (11): HNRNPH3, HNRNPK, HNRNPH1, HNRNPUL1, HNRNPR, SFPQ, RBM14, HNRNPF, HNRNPA1, MATR3, TAF15
Column: JCB_202008030.nxml--Gene_name
Caption: XRCC5/KU80 (Table 1). In addition, we found a significant enrichment for RBPs with LCDs (**Table 2**)  LCD-containing FUS interactorsHNRNPA1HNRNPA2/B1HNRNPFHNRNPH1HNRNPH3HNRNPKHNRNPRHNRNPUL1MATR3RBM14SFPQTAF15

Paper: PMC7953258
